Source: Rummagene, which extracts columns of genes from supplementary tables. Genes are given as human symbols even where the study used another organism, and not in the table's order.

Genes (30): BRPF3, GEN1, USP13, FHIP1B, ZNF225, ARHGEF17, EIF3B, USP32, KRAS, C2CD5, ACTN4, SP100, KIF11, ARHGEF15, MYSM1, CDH12, PSG3, DEPDC5, DDX24, LRRTM1, PCDHB3, GALNT17, PHF6, ASIC1, BCAS3, DOCK5, FUT8, XKR4, LRP5, ZNF599
Column: 12672_2025_3338_MOESM1_ESM.xlsx-Table_S2-Table_S2_Information_on_the_30_mutated_gene_screened_to_build_predictive_model

Paper: PMC12356800
